Paper: PMC5797029
Gene lists read by software from the paper's tables and supplementary files (Rummagene). Names were converted to human gene symbols, whatever the organism studied; row order is not kept.

Column: oncotarget-09-4998-s002.xlsx-Book1-Unnamed_4
Caption: we performed microwestern array assay on EndoMT CM vs. Endo CM using 184 antibodies (**Supplementary Table 1**)
Genes (27): ASH2L CALCOCO1 CARM1 CHD4 CREB3 CTCFL FHL5 HDAC1 HDAC2 HDAC3 HDAC4 HDAC5 HSPA1A JADE1 KLF4 MYCBP NFE2 NFIL3 NFYC NR1I3 RING1 RNF40 RTF1 RYBP SOX2 SRA1 TAF12
